Gene lists read by software from the paper's tables and supplementary files (Rummagene). Names were converted to human gene symbols, whatever the organism studied; row order is not kept.

Genes (633): ABCB7, ABCF1, ABHD1, ABHD16A, ABL1, ABLIM3, ACADS, ACOX3, ACTR1B, ADAM15, ADAMTSL4, ADAR, ADCK2, ADCY7, ADPGK, ADPRS, AGRN, AKR1E2, ALDH16A1, ALG12, ALG3, AMPD2, ANKRD13D, ANKRD52, ANKZF1, AP3D1, AP5S1, APBB3, APEH, ARAP1, ARFGAP1, ARFGAP2, ARHGAP20, ARHGAP27, ARHGAP4, ARHGEF11, ARHGEF2, ARID1A, ARIH2, ARMC6, ARRB1, ASB6, ATAD1, ATAD3A, ATG101, ATG16L1, ATG4B, ATG4D, ATL3, ATP13A1, ATP8B2, ATP9B, ATXN2L, B3GNT2, B3GNT3, B4GALT7, BAG1, BAG2, BAK1, BCL7B, BIN3, BORCS6, BRD2, BRD9, BRMS1, BTBD2, BTK, BTN2A1, BYSL, C11orf68, C19orf44, C21orf91, C2orf42, CACTIN, CARD11, CARMIL2, CARS2, CASP7, CATSPERG, CBX4, CCDC24, CCDC51, CCDC71, CD19, CDK10, CDK9, CDKN2AIP, CEP250, CFP, CLCN7, CLEC4A, CLK2, CLN3, CMIP, CMPK2, CMTR1, CMTR2, CNPPD1, COASY, COG4, COLGALT1, COPG1, COX7A1, CPSF4, CPT1C, CPT2, CREB3, CREBZF, CRY2, CSF1, CSF3R, CSNK1G2, CSRP2, CTBP2, CTU2, CYB561A3, CYBC1, CYTH4, D2HGDH, DAXX, DDX23, DDX41, DDX51, DEF6, DELE1, DENND1C, DENND5B, DENND6B, DFFB, DGKQ, DHRS7B, DHX38, DHX58, DMAP1, DMPK, DNAJA3, DNASE1, DNASE1L1, DNM2, DNMBP, DNMT3A, DNPEP, DOCK10, DOK1, DPH2, DPP3, DPP7, DTX2, DTX3, DUS2, DUSP1, DYNC1H1, E4F1, EHD4, EIF2B2, ELF4, ELMO2, ELOVL1, EME1, ENTR1, EPSTI1, ERBB4, ERCC2, ERLIN2, ESRRA, EXO5, EXOC3, EXOC7, FAM110A, FAM114A2, FAM117A, FAM120B, FAM131A, FAM43A, FAM50A, FANCG, FARS2, FASTKD4, FBXW5, FBXW9, FDXR, FES, FGD2, FGD3, FIBP, FKBP15, FNDC3B, FOXS1, FTSJ3, G6PC3, GATD1, GATD3, GBA1, GBP5, GDI1, GLE1, GMIP, GMPPB, GPAA1, GPAT4, GPATCH8, GPR15, GRAMD1A, GRIPAP1, GRWD1, GSS, GTF2E1, GTF2H1, GTF3C1, GTF3C5, GTPBP2, HARS2, HAUS5, HCN3, HDLBP, HEMK1, HERC1, HERC5, HEXD, HEXIM1, HGH1, HINFP, HK3, HMCES, HNRNPF, HPS1, HPS5, HR, HSF1, HTRA2, IBA57, IFFO1, IFI35, IFI44, IFI6, IFIH1, IFIT2, IFIT3, IFIT5, IL12RB1, IL23A, IMP4, ING4, INPP5K, INTS4, IQCC, IRAK2, IRF1, IRF3, IRF5, IRF9, ISG15, IST1, ITFG2, ITPR3, KANSL2, KAT5, KCNAB1, KCNN3, KCTD13, KHNYN, KLHL17, KMT2D, KPNB1, KRABD2, KRI1, LAT, LAT2, LGALS3BP, LMAN2L, LMF1, LMO2, LRCH4, LRRC14, LRRC47, LRRC8E, LRSAM1, LYL1, MAEA, MAFG, MAP3K14, MAP4K2, MAPK11, MAPK12, MAPKAPK3, MAT2B, MBD3, MCL1, MCM3, MCM4, MCOLN2, MDGA2, MED12, MED15, MED24, MEN1, METTL17, MFN2, MGAT1, MGME1, MIIP, MIPEP, MKRN2, MLX, MLYCD, MMS19, MOGS, MORC3, MOV10, MSMP, MTCH1, MTG2, MTOR, MUS81, MX1, MX2, NACC1, NAGA, NAGPA, NAIF1, NAMPT, NAP1L4, NDOR1, NEK8, NELFB, NELFCD, NINL, NLRC5, NOSIP, NPRL2, NPRL3, NR1H2, NR1H3, NR2C2, NR2C2AP, NUBP2, NUDT17, NUGGC, NUMA1, NUP160, NUP62, OAS2, OGFOD2, OGFR, OSBPL7, OTUD5, P2RX4, P3H1, PAFAH2, PAN2, PANK4, PARM1, PARP9, PBXIP1, PCID2, PCNX3, PCSK7, PDCD6IP, PDXDC1, PELP1, PEX10, PEX2, PGAM5, PGAP2, PGAP3, PGS1, PHKG2, PHLDB1, PI4KA, PIGO, PIM3, PINK1, PIP4K2C, PIP4P1, PIP5K1C, PLBD1, PLEKHN1, PLIN3, PLOD3, PLSCR1, PMEPA1, PMM1, PMM2, PMPCA, PNPLA7, PNPT1, POLG, POLL, POLR1A, POLR3E, POMGNT1, POMT1, PPFIBP1, PPIL2, PPM1M, PREB, PREX1, PRKAR1B, PRKCD, PRKCQ, PRPF3, PRRC2C, PRRG2, PSMD3, PSMF1, PSTPIP1, PTCD3, PTGES2, PTK2, PTPN6, QRICH1, RAB22A, RAB23, RAB7A, RABEP2, RAD9A, RANBP3, RASA3, RASGRP2, RBCK1, RBM19, RCC1L, RCC2, RDH5, REC8, REEP4, RELB, RERE, RESF1, RFNG, RFX5, RFXANK, RGS14, RGS19, RGS2, RHBDF2, RIC8A, RIPK1, RNASEL, RNF114, RNF126, RNF166, RNF20, RNF213, RNF25, RNF4, RPAP1, RPUSD2, RREB1, RRP1, RSAD2, RTP4, RUSF1, SAMD9, SAP130, SART1, SART3, SASH3, SBNO2, SCYL1, SERINC4, SETDB1, SGTA, SH3GLB2, SHBG, SHFL, SIDT2, SIGIRR, SIN3B, SIRT6, SLBP, SLC11A1, SLC25A19, SLC25A28, SLC25A38, SLC27A1, SLC27A4, SLC2A8, SLC35A5, SLC35B2, SLC35E2B, SLC35H1, SLC37A1, SLC39A1, SLC39A7, SLC5A6, SMARCA4, SMG9, SMPD2, SNAP29, SP110, SPG7, SPHK2, SPOUT1, SPRYD3, SRP68, SRRD, SRSF4, ST6GALNAC2, ST6GALNAC4, STAB1, STARD8, STAT1, STAT2, STAT5A, STK25, STRADA, STRIP1, STX4, SUGP1, SUPT6H, SYMPK, SYVN1, SZT2, TARS2, TASL, TBC1D1, TBC1D10C, TBCD, TBL2, TCF3, TDRD7, TEDC2, TELO2, TERF2, TESPA1, THOC5, TIGD2, TINF2, TJAP1, TLE5, TLR8, TMC8, TMED1, TMEM101, TMEM106A, TMEM115, TMEM161A, TMEM179B, TMEM214, TMEM222, TMEM259, TMEM42, TMEM63A, TMEM74B, TMOD4, TMPRSS2, TMUB2, TNFSF13B, TNIP2, TOE1, TOM1, TOMM34, TOP3B, TPRA1, TRADD, TRAF2, TRAF4, TRAFD1, TRANK1, TRAPPC14, TRIB1, TRIM21, TRIM25, TRIM26, TRIM28, TRIM38, TRIM5, TRIP11, TRMT1, TRMU, TSEN2, TSPAN17, TSR3, TTC4, TTLL12, TUBGCP2, UBA7, UBAP1, UBE2L6, UBR4, UCKL1, UNC45A, UNC93B1, USP11, USP19, VCPIP1, VIPAS39, VMA12, VPS11, VPS26B, VPS45, VPS52, VRK3, WBP1, WDR37, WDR4, WDR45, WDR55, WDR81, WRAP53, XAB2, XAF1, XRN2, XYLT2, YIPF2, YWHAH, ZBTB17, ZBTB40, ZBTB48, ZC3H10, ZDHHC16, ZFHX2, ZFTRAF1, ZFYVE19, ZGPAT, ZKSCAN7, ZNF276, ZNF3, ZNF318, ZNF34, ZNF410, ZNF511, ZNF513, ZNF565, ZNF576, ZNF653, ZNF672, ZNF692, ZNF696, ZNF821, ZNF853, ZNFX1
Column: DataSheet_1.xlsx-B-cell_D3-Unnamed_1
Caption: and 39 at day 15 (14 upregulated and 25 downregulated) ( Figure 3A ; **Supplementary File 1**)  Click here for additional data file

Genes (881): AAMDC, AASDHPPT, ABCE1, ABRACL, ACAP2, ACBD3, ACP1, ACRBP, ACTR10, ACYP1, ADAM17, ADAM32, AGPAT5, AK6, ALG14, ALG5, ALKBH7, AMN, ANAPC10, ANAPC11, ANAPC13, ANO10, AP2S1, APBB1IP, APIP, APPL1, ARFRP1, ARL3, ARMH4, ARPC5, ASB3, ASDURF, ATG10, ATG14, ATM, ATP13A3, ATP23, ATP5F1C, ATP5IF1, ATP5MC2, ATP5MC3, ATP5ME, ATP5MK, ATP5PD, ATP5PF, ATP5PO, ATP6V0B, ATP6V0E1, ATP6V1E1, ATP6V1F, ATP6V1G1, ATRAID, ATRNL1, ATXN7L3B, B2M, BAD, BAG4, BANF1, BBLN, BBOF1, BCAP29, BCAS2, BCL10, BCL11A, BCL7C, BCO2, BDH2, BEX3, BIRC2, BLTP3A, BLTP3B, BMX, BRI3, BRIX1, BTD, BTF3L4, BUD23, BUD31, BZW1, C11orf58, C11orf71, C12orf57, C15orf61, C18orf21, C18orf32, C1D, C1orf105, C1orf122, C1orf52, C1orf53, C2orf69, C2orf76, C4orf33, CA11, CACNA2D4, CACYBP, CADPS2, CALM2, CALR3, CAMKK2, CARD9, CARHSP1, CASQ1, CBR4, CBX5, CCDC167, CCDC34, CCDC59, CCNK, CD3G, CD52, CDC26, CDC40, CDC50A, CDH12, CDK2AP2, CEBPZ, CEBPZOS, CENPS, CENPW, CEP15, CETN2, CETN3, CFAP36, CFAP70, CFAP99, CFDP1, CHCHD1, CHCHD10, CHRAC1, CIAO2B, CIB1, CIMIP2A, CIRSR, CKS1B, CKS2, CLDN7, CMC1, CMC2, CMC4, CNPY2, COA1, COCH, COLEC12, COMMD1, COMMD5, COPS8, COQ7, COX14, COX20, COX5A, COX6B1, COX7A2L, COX8A, COXFA4, CP, CPNE3, CPS1, CREB1, CSKMT, CSNK1A1, CSNK2B, CSRNP3, CST3, CSTB, CSTF3, CUTA, CWC15, CWC27, CYBA, CYCS, CYSTM1, CZIB, DAB2IP, DAD1, DBI, DBP, DCAF13, DCBLD1, DCDC2B, DCP2, DCTN3, DCTPP1, DCUN1D5, DDX18, DDX21, DDX3X, DDX46, DERL3, DESI2, DHTKD1, DLG2, DLL3, DMAC1, DNAJC18, DNAJC19, DNAJC3, DNAJC9, DNPH1, DOCK3, DPCD, DPM1, DPM3, DPYSL3, DRAP1, DTWD1, DTYMK, DUSP11, DUSP12, DYNC1I2, DYNLRB1, DYNLRB2, DYNLT1, DYNLT3, EBNA1BP2, EDF1, EIF1AX, EIF1B, EIF3E, EIF3H, EIF3J, EIF3K, EIF3M, EIF4A3, ELOF1, EMC4, EMC6, ENTREP2, ENY2, EPC1, EPHB1, ERCC8, EREG, ESRRB, ETFA, ETFDH, ETV2, EXD1, EXOC5, EXOSC1, EXOSC3, EXOSC4, EXOSC8, FAM133B, FAM162A, FAM174C, FAM177A1, FAM204A, FAM229B, FAM241B, FANCF, FAT3, FAU, FBL, FBXL12, FDX1, FHIT, FLYWCH2, FMC1, FTH1, FXYD1, GABARAP, GABARAPL1, GABARAPL2, GADD45A, GADD45GIP1, GALNT7, GAR1, GAST, GATC, GGH, GIN1, GKAP1, GLRX, GLRX2, GLRX3, GMFG, GNAS, GNG2, GNG5, GOSR1, GPT, GPX4, GRPEL2, GTF2A1, GTF2A2, GTF2F2, GTF2H5, GULP1, H2AC20, H2AC21, H2AJ, H2AX, H2AZ1, H2AZ2, H2BC21, H2BC5, H3-3A, HACD1, HACD2, HAPSTR1, HAS3, HCST, HDAC2, HEBP1, HELLS, HIGD2A, HIKESHI, HINT2, HMCN2, HMGB1, HNRNPH3, HPF1, HSCB, HSPE1, HYPK, IAH1, ID3, IFT20, IFT22, IFT25, IGFBP2, IL6ST, IMMP1L, INO80C, INSR, ISCA1, ISCA2, ISCU, ITGA1, ITGA2, ITGAE, ITGB3BP, JPT1, KATNA1, KBTBD3, KCND2, KGD4, KIAA1143, KICS2, KIF2A, KLF13, KLF2, KRT10, KRTCAP2, L3HYPDH, LACTB, LACTB2, LAMTOR1, LAMTOR2, LAMTOR4, LEAP2, LEPROTL1, LGALS1, LLPH, LSM1, LSM12, LSM4, LSM5, LSM7, LSM8, LUZP2, LY86, LY96, LYAR, LYRM1, LYRM7, MACO1, MACROH2A1, MAD2L1, MAGOH, MALSU1, MANEAL, MANF, MAP1LC3B, MAP3K15, MAPK1IP1L, MAPKAPK5, MARCHF6, MCEE, MCOLN3, MCTS1, MCUR1, MED1, MED10, MED28, MED29, MED30, MED31, METAP2, METTL21A, METTL5, METTL9, MGST3, MICOS10, MICOS13, MIEN1, MIOX, MITD1, MIX23, MKKS, MLN, MOCS2, MORF4L1, MORN3, MOSMO, MOSPD3, MPC2, MPLKIP, MROH9, MRPL11, MRPL14, MRPL18, MRPL20, MRPL22, MRPL3, MRPL30, MRPL35, MRPL39, MRPL41, MRPL42, MRPL50, MRPL52, MRPL53, MRPL54, MRPL55, MRPS14, MRPS16, MRPS18C, MRPS21, MRPS22, MRPS23, MRPS25, MRPS26, MRPS28, MRPS35, MRPS5, MRPS6, MTDH, MTPN, MTX2, MYL6, MYO1D, MZB1, MZT2B, NAA20, NAA38, NAE1, NAF1, NBEAL1, NCBP2, NCK1, NDST3, NDUFA11, NDUFA12, NDUFA13, NDUFA2, NDUFA5, NDUFA6, NDUFA7, NDUFA8, NDUFAB1, NDUFB10, NDUFB2, NDUFB4, NDUFB5, NDUFB6, NDUFB7, NDUFB9, NDUFC2, NDUFS3, NDUFS4, NDUFS5, NDUFS6, NDUFV2, NEDD8, NF1, NFIB, NFU1, NGDN, NHP2, NICOL1, NINJ2, NIT1, NKAPD1, NME1, NME2, NME3, NME9, NNT, NOB1, NOL7, NOP10, NOP16, NPM3, NRG2, NSMCE4A, NT5M, NTNG1, NTPCR, NUCKS1, NUDCD2, NUDT16, NUDT19, NUDT21, NUFIP1, NUPR2, NXT1, OAZ1, OGDH, ORMDL2, OSBPL8, OST4, PAFAH1B3, PAGR1, PAIP2, PANK2, PAPOLA, PARD3, PARPBP, PAX2, PCBD2, PCBP2, PCSK6, PDAP1, PDCD10, PDCD5, PDCL3, PEX7, PFDN1, PFDN2, PFDN5, PGP, PHAX, PHC1, PHF5A, PHLPP1, PHOSPHO2, PIGK, PIGP, PIH1D2, PIK3C2A, PIN4, PKD1L3, PLCH1, PLEKHB1, PLGRKT, PLPPR3, PLTP, PNKD, POLB, POLR1D, POLR1H, POLR2F, POLR2G, POLR2H, POLR2I, POLR2K, POLR2L, PPIB, PPIH, PPP1CC, PPP2R5E, PRDX1, PRDX2, PRDX4, PRDX5, PRELID3B, PRKG1, PRR14, PSENEN, PSMA3, PSMA4, PSMA5, PSMA6, PSMA7, PSMB1, PSMB2, PSMB3, PSMB4, PSMD6, PSMG1, PSMG2, PSTK, PTK7, PTPN13, PTRH2, PTS, PYCARD, RAB28, RAB2A, RABAC1, RACK1, RALA, RAMAC, RAN, RB1, RBM27, RBM3, RBM8A, RBX1, RCBTB1, RCOR3, RELN, RET, REXO2, RFC4, RFX2, RFX4, RHBDD3, RHEB, RIDA, RNASEK, RNF130, RNF180, RNF181, RNF7, ROMO1, RPAIN, RPL11, RPL12, RPL13, RPL14, RPL17, RPL18, RPL18A, RPL22, RPL24, RPL26, RPL26L1, RPL27A, RPL28, RPL29, RPL31, RPL32, RPL35, RPL36, RPL36A, RPL36AL, RPL37, RPL38, RPL7A, RPL9, RPLP0, RPLP1, RPP21, RPP30, RPS11, RPS12, RPS16, RPS18, RPS19, RPS19BP1, RPS20, RPS21, RPS25, RPS27A, RPS4X, RPS5, RPS6, RPS8, RRAGC, RRM2B, RRP15, RSBN1, RSL24D1, RTF1, RTRAF, RWDD3, RWDD4, S100A10, S100A11, SAP18, SAP30, SARNP, SCAF4, SCAND1, SDHAF3, SEC62, SELENOM, SELENOW, SERP1, SF3B5, SF3B6, SGPL1, SH3BGRL3, SHC4, SIVA1, SLC16A11, SLC23A1, SLC25A3, SLC25A4, SLC2A5, SLC30A6, SLIRP, SLIT1, SMDT1, SMIM26, SMIM8, SMYD3, SNRNP25, SNRPB, SNRPB2, SNRPC, SNRPD1, SNRPD2, SNRPD3, SNRPG, SNRPN, SNW1, SNX14, SNX21, SNX3, SOD1, SON, SPA17, SPCS1, SPCS3, SPDYA, SPRING1, SPRYD7, SREK1IP1, SRGN, SRI, SRP19, SRPX2, SS18L2, SSB, SSBP1, SSNA1, SSR3, SSR4, STAMBP, STMP1, STYX, SUCO, SUDS3, SUGT1, SULT2B1, SUMO1, SUMO2, SUZ12, SVBP, SWI5, SYCP3, SYF2, TAF10, TBC1D4, TBC1D8B, TBCA, TBCB, TCEA1, TENT4B, TEX10, TEX264, TF, THAP12, THAP5, THOC7, THSD4, TIMM10, TIMM13, TIMM17B, TIMM8B, TIMM9, TM2D1, TMA16, TMA7, TMEM126A, TMEM134, TMEM14A, TMEM14C, TMEM160, TMEM165, TMEM167A, TMEM167B, TMEM183A, TMEM219, TMEM220, TMEM223, TMEM254, TMEM267, TMEM41B, TMEM45B, TMEM50A, TMPRSS12, TMSB10, TOB2, TOMM20, TOMM5, TOMM6, TP53, TPK1, TPM3, TPPP3, TPRKB, TPT1, TRAPPC6A, TRIM23, TRMT10C, TRMT112, TRPT1, TSACC, TSLIG1, TSPAN31, TSPEAR, TSPO, TSTD3P, TTC32, TTC9C, TTL, TTYH1, TVP23B, TWSG1, TXK, TXN2, TXNDC17, TXNL1, TXNL4A, U2SURP, UBA52, UBAC2, UBB, UBE2B, UBE2K, UBE2L3, UBE2M, UBE2S, UBE2T, UBR1, UCHL5, UEVLD, UFC1, UHMK1, UQCC2, UQCC6, UQCR10, UQCRFS1, UQCRH, UQCRQ, URGCP, USP1, UTP23, UTP3, UXT, VAMP4, VAMP5, VBP1, VKORC1, VMA21, VPREB3, VPS29, WASHC3, WASL, WDR43, WDR83OS, WIF1, WLS, XTBD1, YBEY, YBX1, YPEL3, YY1, ZBTB1, ZBTB25, ZC3H8, ZCCHC10, ZFYVE16, ZFYVE9, ZNF22, ZNF277, ZNF326, ZNF432, ZNF451, ZNF593, ZNF706, ZNF800, ZNHIT1, ZNHIT2, ZNHIT3, ZSWIM9
Column: DataSheet_1.xlsx-B-cell_D3-Unnamed_7
Caption: and 39 at day 15 (14 upregulated and 25 downregulated) ( Figure 3A ; **Supplementary File 1**)  Click here for additional data file

Genes (1677): AAAS, AAR2, AARS1, AARS2, ABCB10, ABCB6, ABCB8, ABCC10, ABCD4, ABCF1, ABCF3, ABHD16A, ABHD4, ABHD8, ABLIM3, ACAA1, ACADVL, ACD, ACLY, ACOT7, ACOT8, ACOX3, ACP5, ACSF2, ACSF3, ACSL5, ACTR1B, ADAP1, ADAR, ADCY7, ADGRE5, ADIPOR1, ADISSP, ADNP, ADO, ADPGK, ADPRS, ADRM1, AEN, AFG3L2, AGAP3, AGBL3, AGRN, AHSA1, AIMP2, AIP, AK1, AK2, AKAP17A, AKT1, ALAS1, ALDH16A1, ALDH18A1, ALDOA, ALG12, ALG3, ALKBH2, ALKBH4, ALKBH5, AMFR, AMMECR1L, AMPD2, ANAPC2, ANAPC7, ANKMY2, ANKRD10, ANKRD52, ANKRD54, ANKS3, ANKZF1, ANTXR2, AP1M1, AP1S1, AP2A2, AP2B1, AP2M1, AP3D1, AP4M1, AP5B1, AP5S1, APBA3, APEH, APEX2, APH1A, APMAP, ARAF, ARCN1, AREL1, ARF1, ARF6, ARFGAP1, ARFGAP2, ARHGAP17, ARHGAP20, ARHGAP27, ARHGAP4, ARHGAP45, ARIH2, ARL4C, ARMC6, ARMC7, ARMCX2, ARMCX3, ARMCX6, ARRB1, ARRDC5, ASB6, ASB8, ASCC2, ASF1B, ASPSCR1, ASRGL1, ATAD1, ATAD3A, ATF6B, ATG101, ATG16L1, ATG4B, ATG4D, ATG5, ATL3, ATP13A1, ATP6AP1, ATP6V1A, ATPAF1, ATPAF2, ATRIP, ATXN2L, AXIN1, AZI2, B3GALT6, B3GNT3, B4GALT3, B4GALT7, BAG1, BAG2, BAG3, BAG5, BAK1, BANP, BATF3, BAZ2A, BCAP31, BCKDK, BCL3, BCL6, BCL7B, BCS1L, BIN3, BIRC3, BLMH, BLOC1S4, BNIP3, BORCS6, BRD1, BRD9, BRF2, BRMS1, BRPF3, BSND, BTBD2, BTBD6, BTLA, BTN2A1, BYSL, C11orf68, C12orf60, C19orf44, C1GALT1, C1GALT1C1, C1orf174, C1orf74, C21orf91, C22orf39, C2orf42, C2orf68, CABYR, CACFD1, CACTIN, CALR, CANT1, CANX, CAPRIN1, CARD11, CARMIL2, CARS1, CARS2, CASC3, CASP7, CASP8, CASP9, CASTOR1, CBLL1, CBX4, CC2D1B, CCAR2, CCDC102A, CCDC134, CCDC137, CCDC22, CCDC32, CCDC51, CCDC71, CCDC86, CCND1, CCND3, CCT3, CCT5, CCT7, CCT8, CD14, CD163, CD1D, CD37, CD40, CD53, CD69, CD86, CDC16, CDC34, CDC37, CDC42EP3, CDIPT, CDK3, CDK9, CDKN2AIP, CELF1, CELSR2, CEP43, CEP57L1, CERS2, CERS4, CFP, CHAF1A, CHCHD4, CHD3, CHFR, CHID1, CHMP4A, CHORDC1, CHST12, CHST2, CHTF8, CIAO1, CIAPIN1, CIITA, CISH, CLCN7, CLEC4A, CLK2, CLK3, CLN3, CLN6, CLN8, CLP1, CLPTM1L, CLSTN1, CMPK2, CMTR1, CMTR2, CNOT11, CNP, CNPPD1, CNPY4, CNR2, COASY, COG2, COG4, COG7, COL18A1, COLGALT1, COPB2, COPG1, COQ4, COQ9, COX15, CPSF1, CPSF2, CPSF3, CPSF4, CPT2, CRADD, CRAT, CREB3, CREBBP, CRELD1, CRELD2, CRKL, CRNKL1, CSF1, CSF3R, CSK, CSNK1D, CSNK1G2, CTBP1, CTBP2, CTC1, CTDP1, CTDSP2, CTNNB1, CTNS, CTR9, CTSA, CTSB, CTSF, CTU2, CUL4A, CYB561A3, CYBC1, CYC1, CYLD, CYTIP, D2HGDH, DAPK3, DAXX, DBR1, DCTD, DCTN2, DDAH2, DDOST, DDRGK1, DDX11, DDX17, DDX23, DDX27, DDX31, DDX39B, DDX41, DDX42, DDX47, DDX50, DDX51, DDX54, DDX55, DDX56, DEAF1, DEDD2, DEF8, DELE1, DENND5B, DENND6B, DERL2, DFFA, DFFB, DGCR2, DGKQ, DHCR7, DHPS, DHRS7B, DHX30, DHX33, DHX34, DHX38, DHX58, DKK1, DLGAP4, DLK2, DLST, DMAP1, DNAAF10, DNAH12, DNAJA2, DNAJA3, DNAJB11, DNAJB12, DNAJC11, DNAJC13, DNASE1, DNASE1L1, DNM2, DNPEP, DOHH, DOK1, DPAGT1, DPF2, DPH2, DPP3, DPP9, DRAM2, DRC7, DRG1, DRG2, DUS1L, DUS2, DUSP14, DVL2, DYNC1H1, DYNC2I2, E4F1, EARS2, EBAG9, EBP, ECSIT, EDC4, EDEM2, EEF1AKMT1, EEIG1, EFCAB14, EFTUD2, EGLN2, EGLN3, EHD1, EHD3, EHD4, EHHADH, EHMT1, EIF1AD, EIF2AK1, EIF2B1, EIF2B2, EIF2B4, EIF2B5, EIF3A, EIF3B, EIF3C, EIF3D, EIF4G1, EIF4G2, EIF6, ELAC2, ELAVL1, ELF4, ELK1, ELL, ELL3, ELMO2, ELOVL1, ELP2, EME1, ENSA, ENTPD6, ENTR1, EPN2, EPSTI1, ERAL1, ERAP2, ERCC2, ERGIC2, ERLIN2, ESRRA, ESS2, ETV6, EXO5, EXOC2, EXOC3, EXOC7, EXOSC10, EXOSC2, F13A1, F2R, FAAP100, FADS1, FAHD1, FAHD2A, FAM114A2, FAM117A, FAM120B, FAM131A, FAM161B, FAM222B, FAM43A, FAM50A, FARS2, FARSA, FASN, FASTKD4, FBH1, FBXL14, FBXO15, FBXO22, FBXO7, FBXW2, FBXW5, FBXW9, FCRL1, FDFT1, FDXACB1, FDXR, FEM1A, FEN1, FES, FGD2, FGD3, FGF13, FHIP1B, FIBP, FICD, FKBP15, FKBP4, FKBPL, FLACC1, FLII, FLOT1, FLT3LG, FN3KRP, FNDC3B, FOXS1, FPGS, FRMD8, FTSJ1, FTSJ3, FXR2, GALK1, GANAB, GAPT, GARS1, GATB, GATD1, GATD3, GBA1, GBP5, GCDH, GCN1, GDI1, GDPGP1, GEMIN5, GEMIN7, GEMIN8, GGA1, GGA3, GLE1, GLG1, GLI4, GLRX5, GLYCTK, GMPPB, GMPR2, GNA15, GNB1, GNB2, GNB5, GNL1, GOLGA7, GOLGB1, GOLPH3L, GORASP1, GPAA1, GPANK1, GPAT4, GPATCH4, GPKOW, GPR108, GPR15, GPR62, GPS1, GRAMD1A, GRAMD1C, GRAMD4, GRHPR, GRIPAP1, GRK6, GRPEL1, GRWD1, GSDMD, GTF2E1, GTF2F1, GTF2H3, GTF2I, GTF3C1, GTF3C2, GTF3C5, GTPBP4, H1-10, HAAO, HACD3, HACL2, HARBI1, HARS1, HARS2, HAX1, HCFC1, HCLS1, HCN3, HDAC3, HDGF, HDGFL2, HDLBP, HEMK1, HENMT1, HERC5, HEXIM1, HGH1, HGS, HIF1AN, HINFP, HIP1R, HIVEP3, HJURP, HK3, HLA-DOA, HM13, HMGCS1, HNF4A, HNRNPF, HNRNPH2, HPS1, HPS5, HPS6, HR, HS3ST1, HS6ST1, HSD17B4, HSF1, HSP90AA1, HSP90B1, HSPA1L, HSPA4, HSPA5, HSPA6, HSPA8, HSPA9, HSPB8, HSPBP1, HSPH1, HTATSF1, HYAL1, HYAL2, HYOU1, IBA57, IDH2, IDH3B, IDO1, IER2, IFFO1, IFI35, IFI44, IFI6, IFIH1, IFIT2, IFIT3, IFIT5, IFNGR1, IFRD2, IL12RB1, IL15, IL16, IL1RN, IL23A, IL27RA, IL7, ILF2, IMMT, IMP4, IMPDH2, ING4, INPP5K, INTS14, INTS15, INTS4, INTS5, IPO13, IPO4, IPO9, IQCB1, IQCC, IRF1, IRF2, IRF3, IRF8, IRF9, ISG15, ISG20L2, IST1, ITFG2, ITGB2, ITGB7, ITPKC, ITPRIP, IVNS1ABP, IWS1, JAGN1, JAK3, JAML, JMJD6, KAT2A, KAT5, KAT8, KATNB1, KCTD5, KDM1A, KDM4B, KEAP1, KHK, KHNYN, KIAA1191, KIAA1549L, KIF1C, KIFBP, KLHL26, KLHL3, KMT2C, KMT2D, KPNA2, KPNB1, KPTN, KRABD2, KRCC1, KRI1, KSR1, KXD1, KYNU, L3MBTL2, LAMP1, LANCL1, LAP3, LAT, LAT2, LDB1, LETM1, LETMD1, LGALS3, LGALS3BP, LGMN, LIG3, LLGL1, LMAN2, LMAN2L, LMNB2, LMO2, LMO4, LONP1, LPAR5, LPCAT2, LPIN2, LPXN, LRCH4, LRP10, LRP5, LRPAP1, LRRC14, LRRC41, LRRC47, LRRC59, LRRC61, LRRN2, LRSAM1, LRWD1, LYL1, LYPLA2, LYSMD2, LZIC, LZTFL1, MACIR, MAEA, MAF1, MAFG, MAGIX, MAP2K1, MAP2K3, MAP4K2, MAPK1, MAPK12, MAPK9, MAPKAPK3, MAT2B, MAZ, MBD3, MBLAC1, MCAT, MCL1, MCM2, MCM3, MCM4, MCM7, MCOLN1, MCOLN2, MCTP2, MDGA2, MECR, MED15, MED16, MED17, MED22, MED24, MED7, MED8, MEN1, MEPCE, METTL13, METTL17, METTL25B, MFAP1, MFN2, MFSD12, MGAT1, MGAT4B, MGME1, MICALL1, MIEF1, MIEF2, MIER2, MIF4GD, MIIP, MIPEP, MKNK1, MKRN2, MLKL, MLLT1, MLX, MLYCD, MMACHC, MMS19, MOGS, MON1A, MON1B, MORC2, MORC3, MORF4L2, MORN4, MOV10, MPEG1, MPI, MPP1, MPV17L2, MRE11, MRGBP, MRM1, MRM2, MRPL10, MRPL28, MRPL37, MRPL9, MRPS27, MRTO4, MTA2, MTCH1, MTF1, MTFR1L, MTG2, MTHFD1L, MTMR14, MTMR3, MTOR, MUL1, MUS81, MVD, MVK, MX1, MX2, MYBBP1A, MYD88, MYDGF, MYH11, MYH9, MYO1B, NAA60, NACC1, NADK, NAGA, NAGLU, NAGPA, NAIF1, NAMPT, NANOS1, NAP1L4, NAPA, NAPG, NARF, NAT10, NBEAL2, NCAPG2, NCBP1, NCBP3, NCDN, NCF1, NCK2, NCLN, NCOR1, NDOR1, NDRG3, NDUFS1, NDUFS2, NDUFV1, NEK9, NELFB, NEU1, NFE2, NFE2L1, NFIX, NFKB2, NFKBIL1, NFYA, NGLY1, NHERF1, NIF3L1, NIN, NIP7, NIPSNAP1, NKIRAS2, NLRC5, NMT1, NOA1, NOAZFP, NOC2L, NOC4L, NOL6, NOLC1, NONO, NOP14, NOP9, NOSIP, NPRL3, NR1H2, NR2C2, NR2C2AP, NSDHL, NSMF, NSUN2, NSUN5, NSUN6, NT5DC2, NUB1, NUBP2, NUDCD3, NUDT17, NUGGC, NUMA1, NUP160, NUP188, NUP62, NUP85, NUP88, NXF1, OAF, OARD1, OAS2, ODR4, OGFR, ORAI1, ORAI3, OS9, OTUD5, OXSM, P2RX4, P4HB, PAAF1, PABIR1, PACS2, PAF1, PAFAH2, PAN2, PANK4, PARG, PARM1, PARP6, PARP9, PARS2, PC, PCBP1, PCED1B, PCGF3, PCNX3, PCSK7, PCYT2, PDCD2, PDCD6IP, PDIA3, PDIA4, PDIA6, PDK2, PDXK, PDXP, PELP1, PERP, PES1, PEX10, PEX11B, PEX12, PEX2, PEX3, PFKFB3, PGAM5, PGAP2, PGS1, PHAF1, PHC2, PHF1, PHF2, PHGDH, PI4KA, PI4KB, PIAS4, PICK1, PIGS, PIGT, PIGV, PIK3AP1, PIM2, PIM3, PINK1, PIP4K2C, PIP4P1, PIP5K1C, PITHD1, PITPNA, PITPNM1, PITRM1, PKM, PKNOX1, PLBD2, PLEKHM2, PLEKHN1, PLIN3, PLOD1, PLOD3, PLPBP, PLPP6, PLPP7, PLRG1, PLSCR1, PMEPA1, PMM1, PMPCA, PNMA1, PNPLA6, PNPLA7, POFUT1, POFUT2, POLL, POLR1A, POLR1B, POLR1E, POLR1G, POLR2A, POLR2C, POLR2D, POLR2E, POLR3C, POLR3E, POMGNT1, POMK, POR, PPCDC, PPFIA1, PPIF, PPIL2, PPIP5K1, PPM1E, PPM1G, PPP1R10, PPP1R11, PPP1R16A, PPP2R5B, PPP4R3A, PPP6R3, PPRC1, PPT1, PQBP1, PRAF2, PRDM1, PREB, PRICKLE3, PRKAB1, PRKCD, PRKCQ, PRKCSH, PRKD2, PRMT5, PRMT6, PRMT7, PRPF19, PRPF3, PRPF4, PRPF6, PRPSAP1, PRR3, PRR5, PRRC1, PRUNE1, PSAT1, PSIP1, PSKH1, PSMB10, PSMC1, PSMC3, PSMC5, PSMC6, PSMD11, PSMD13, PSMD2, PSMD3, PSMD8, PSME2, PSMF1, PTBP1, PTCD2, PTCD3, PTGES2, PTK2, PTOV1, PTPA, PTPN6, PTTG1IP, PUF60, PUS1, PUSL1, PXMP4, PYCR1, PYGO2, PYM1, QPCTL, QRICH1, QRICH2, QSOX2, RAB11FIP3, RAB1B, RAB23, RAB33A, RAB7A, RAB8A, RAB9A, RABEP2, RABGGTA, RAC2, RAD1, RAD52, RAD9A, RAE1, RAF1, RANBP3, RANGAP1, RAP2B, RARA, RASA3, RASGRF1, RASGRP2, RASSF1, RAVER2, RBBP5, RBCK1, RBM10, RBM14, RBM17, RBM19, RBM28, RBM42, RCC1L, RCC2, RCE1, RCHY1, RCN3, RDH11, REC8, RECQL5, REEP4, RELA, RELB, RER1, RESF1, RETREG2, RETREG3, RFC2, RFNG, RFX5, RFXANK, RGP1, RGS19, RGS2, RHBDF2, RHOG, RHOH, RIC1, RIC8A, RIOK2, RIOX2, RIPK1, RIPK2, RMI2, RMND5B, RNASE4, RNASEL, RNF113B, RNF114, RNF121, RNF126, RNF166, RNF187, RNF19B, RNF20, RNF213, RNF25, RNF26, RNF4, RNF40, RNF41, RPA2, RPAP1, RPP25L, RPUSD1, RPUSD2, RPUSD3, RRAGA, RRN3, RRP1, RRP12, RRP9, RSAD2, RTCB, RTP4, RUBCN, RUFY3, RUSF1, RUVBL1, RUVBL2, RXRB, S100A12, S1PR4, SAMD12, SAMD9, SAMHD1, SARM1, SARS1, SART1, SART3, SASH3, SBF1, SBNO2, SCAMP3, SCAMP4, SCAP, SCLY, SCO2, SCPEP1, SCYL1, SDF4, SDHAF2, SEC13, SEC24C, SEC61A1, SELENOT, SEMA5B, SERINC3, SERTAD1, SETD6, SF3A1, SF3A2, SGTA, SH3BP5L, SH3GLB2, SHC1, SHFL, SHMT2, SIGIRR, SIGMAR1, SIL1, SIN3B, SIRT6, SIT1, SLAMF7, SLBP, SLC11A1, SLC12A4, SLC15A4, SLC17A9, SLC1A5, SLC25A11, SLC25A19, SLC25A28, SLC25A29, SLC25A38, SLC25A39, SLC27A4, SLC2A1, SLC2A8, SLC35B2, SLC35E2B, SLC37A1, SLC38A10, SLC38A7, SLC39A1, SLC39A3, SLC39A7, SLC41A1, SLC46A3, SLC5A6, SLC61A1, SLC66A2, SLC68A1, SMARCAL1, SMARCB1, SMARCD2, SMG9, SMIM35, SMPD2, SMPD4, SMYD5, SNAP29, SNAPC2, SNRNP200, SNRNP40, SNRPA, SNX1, SNX16, SNX9, SOCS3, SP110, SPART, SPG7, SPHK2, SPNS1, SPOP, SPOUT1, SPPL2B, SPPL3, SPR, SPRYD3, SPSB2, SPTLC2, SQOR, SQSTM1, SRF, SRGAP3, SRP68, SRPRA, SRRD, SRRT, SRSF4, SRSF6, ST3GAL5, ST6GALNAC4, STAB1, STARD3, STARD8, STAT1, STAT2, STAT3, STAT5A, STAT5B, STAT6, STIM1, STING1, STK11, STK16, STK25, STN1, STRADB, STRIP1, STRN4, STX11, STX16, STX17, STX4, STX6, STXBP2, SUGP1, SUOX, SUPT4H1, SUPT6H, SURF2, SURF4, SURF6, SYMPK, SYN3, SYNGR2, TADA3, TAF6, TAMM41, TAP1, TAP2, TAPBP, TARS1, TASL, TBC1D10B, TBC1D10C, TBC1D17, TBC1D20, TBC1D22A, TBCD, TBL2, TBL3, TBXAS1, TCEAL8, TCF3, TCP1, TDRD7, TEDC2, TELO2, TEPSIN, TERF2, TESK1, TFIP11, TG, TGFBI, THAP11, THAP3, THAP4, THAP7, THEM6, THEMIS2, THOC3, THOC5, THOP1, THRAP3, THYN1, TICAM1, TICAM2, TIFA, TIGD2, TIMELESS, TIMM29, TIMM44, TIMM50, TINF2, TJAP1, TLE5, TLR8, TM2D2, TM7SF2, TM9SF4, TMC6, TMC8, TMCO6, TMED1, TMED3, TMED9, TMEM101, TMEM106A, TMEM109, TMEM115, TMEM120A, TMEM129, TMEM150A, TMEM151A, TMEM156, TMEM161A, TMEM177, TMEM179B, TMEM184B, TMEM185B, TMEM187, TMEM203, TMEM214, TMEM222, TMEM229B, TMEM238, TMEM259, TMEM268, TMEM39A, TMEM42, TMEM63A, TMEM74B, TMEM87A, TMEM94, TMEM97, TMT1A, TMUB2, TMX2, TNFAIP1, TNFRSF13C, TNFRSF1A, TNIP1, TNIP2, TOE1, TOLLIP, TOM1, TOMM34, TOMM40L, TOP3A, TOP3B, TOR2A, TPBG, TPD52L2, TPRA1, TPRG1L, TPX2, TRABD, TRADD, TRAF2, TRAF4, TRAF7, TRAFD1, TRAK2, TRANK1, TRAP1, TREX1, TRIB1, TRIB2, TRIB3, TRIM10, TRIM21, TRIM25, TRIM26, TRIM27, TRIM28, TRIM38, TRIM5, TRIM52, TRIM68, TRIR, TRIT1, TRMT1, TRMT5, TRMT61A, TRMU, TRNT1, TSC2, TSEN2, TSEN54, TSLIG3C, TSNAXIP1, TSPAN17, TSR1, TSR2, TSR3, TSSC4, TSSK6, TTC4, TTI1, TTLL12, TTLL4, TTPAL, TUBA4A, TUBB, TUBB4B, TUBG1, TUBG2, TUBGCP2, TUBGCP3, TUBGCP4, TUFM, TWNK, TXNDC15, TXNL4B, TXNRD2, TYK2, TYSND1, TYW2, UBA1, UBA7, UBAC1, UBALD1, UBALD2, UBAP1, UBC, UBE2J2, UBE2L6, UBFD1, UBOX5, UBQLN1, UBR4, UCK1, UCKL1, UFSP1, UHRF1, UNC45A, UNC93B1, UPF1, UQCRC1, USB1, USP10, USP11, USP14, USP19, USP21, USP30, USP39, USP4, USP5, UTP25, UTP4, VAC14, VANGL1, VAPA, VARS1, VARS2, VCPIP1, VEZF1, VMA12, VMP1, VPS11, VPS25, VPS26B, VPS52, VRK3, WARS1, WDR18, WDR3, WDR4, WDR45, WDR46, WDR48, WDR5, WDR55, WDR73, WDR74, WDR77, WDR81, WDR82, WDR83, WIPI2, WRAP53, WRNIP1, XAB2, XAF1, XBP1, XKR8, XPNPEP1, XPNPEP3, XYLT2, YARS1, YIPF1, YIPF2, YIPF3, YIPF5, YJU2, YJU2B, YPEL1, YRDC, YWHAH, ZBTB17, ZBTB40, ZBTB48, ZBTB5, ZBTB7A, ZBTB9, ZC2HC1C, ZC3H10, ZC3HC1, ZDHHC16, ZDHHC24, ZDHHC7, ZER1, ZFHX2, ZFPL1, ZFTRAF1, ZFYVE19, ZFYVE21, ZGPAT, ZHX2, ZKSCAN5, ZKSCAN7, ZMPSTE24, ZNF146, ZNF169, ZNF2, ZNF202, ZNF205, ZNF212, ZNF226, ZNF227, ZNF234, ZNF239, ZNF26, ZNF274, ZNF276, ZNF3, ZNF318, ZNF331, ZNF384, ZNF410, ZNF414, ZNF45, ZNF524, ZNF584, ZNF598, ZNF605, ZNF613, ZNF623, ZNF646, ZNF668, ZNF672, ZNF691, ZNF692, ZNF7, ZNF713, ZNF740, ZNF746, ZNF771, ZNF79, ZNF827, ZNF853, ZNF862, ZNFX1, ZPR1, ZSWIM1, ZSWIM3, ZW10
Column: DataSheet_1.xlsx-B-cell_D7-Unnamed_1
Caption: and 39 at day 15 (14 upregulated and 25 downregulated) ( Figure 3A ; **Supplementary File 1**)  Click here for additional data file

Paper: PMC10619675 (part 1 of 5)
